Paper: PMC5936474
Gene lists read by software from the paper's tables and supplementary files (Rummagene). Names were converted to human gene symbols, whatever the organism studied; row order is not kept.

Column: v1.xml-Table_1-MSC_RPPA_Staining_Details
Genes (102): AKT1, AKT1S1, AKT2, AKT3, ATF3, BAD, BAK1, BAX, BCL2, BCL2L1, BCL2L11, BECN1, BID, BIRC5, CAV1, CCNB1, CCND1, CCND3, CCNE1, CD34, CDK1, CDK2, CDK4, CDKN1A, CDKN1B, CSNK2A1, CTNNA1, CTNNB1, DIABLO, EGFR, EGLN1, EIF2S1, EIF4E, ERBB2, ERG, FN1, FOXO3, GAB2, GAPDH, GATA3, HDAC3, HIF1A, HNRNPK, HSPB1, INPP5D, ITGA2, ITGAL, ITGB3, JMJD6, JUNB, KDR, KIT, LCK, LEF1, LGALS3, LYN, MAP2K1, MAPK1, MAPK14, MAPK8, MAPK9, MCL1, MDM2, MS4A1, MSI2, MTOR, MYC, NOL3, NOTCH3, NPM1, NR4A1, NRP1, PARK7, PARP1, PDK1, PECAM1, PPARG, PTEN, PTGS2, PTK2, RELA, RPS6, RPS6KB1, SFN, SIRT1, SMAD1, SMAD4, SMAD6, SPP1, SQSTM1, SRC, STAT1, STAT3, STK11, TCF4, TGM2, TP53, TSC2, VHL, XIAP, YWHAE, YWHAZ
